Paper: PMC2718514
Source: Rummagene, which extracts columns of genes from supplementary tables. Genes are given as human symbols even where the study used another organism, and not in the table's order.

Column: gb-2009-10-5-r48-S1.xls-pe-Unnamed_14
Caption: sets that exhibit positive evolution for each of the tree branches (Additional data file **1**)  Additional file 1Orthologous sets that exhibit positive evolution for each of the tree branches  Click here for file
Genes (22): IAH1 ZNF787 HEMK2 CDK7 TOMM20 PRPF18 GET1 DNTTIP2 PRPF3 UFD1 PTH2 MTG2 HEMK1 EXOSC4 MRPL27 SF3A1 CIAPIN1 CKS1B TPP1 ISY1 GCN1 CLCF1

Column: gb-2009-10-5-r48-S1.xls-pe-Unnamed_18
Genes (77): MOGS HEMK1 PRPF3 PIGZ NAT2 CLPB PLCG1 MRM1 CDK7 PIGG ATPAF1 NUDT5 GLE1 UNG SAXO6 PPARD COQ3 REXO4 ALG14 POLR3D DNTTIP2 TIMM44 HSPBP1 SLC25A33 DUS1L ATPAF2 BCAS2 MRPL3 MRPL1 TAF13 INO80C THRB NGDN POMP MRPL12 MRPL51 PEX6 DSN1 PRPF18 DCP2 IDI1 COX16 SPC25 POLR2E RAX2 CLCF1 PEX19 DTYMK OTUB2 MRPL19 MRPL27 MIS12 GNPNAT1 TRMT61A SLA SPTLC1 MRPL35 PLRG1 UTP6 SEPTIN9 MTG1 CDC73 DR1 BUD31 PAM16 TRMT10A UTP18 TPT1 TPP1 WDR5 EXOSC1 NOB1 FBXO5 POLR2D MRPS16 MED7 POLR1F
